Source: Rummagene, which extracts columns of genes from supplementary tables. Genes are given as human symbols even where the study used another organism, and not in the table's order.

Genes (10): ANHX, APOA2, COL1A1, COL1A2, COL3A1, COL5A1, IGF2BP1, NTS, PAPOLB, TYR
Column: medscimonit-25-3716.nxml--ID
Caption: recurrent of the top 10 rank hub genes are shown in Figure 3 and **Table 1**  Fold change list of the top 10 hub differentially expressed genes between LGG primary and recurrence tumor tissuesNTSAPOA2PAPOLBTYRIGF2BP1COL3A1COL1A1COL5A1COL1A2ANHX

Paper: PMC6537664
